Gene lists read by software from the paper's tables and supplementary files (Rummagene). Names were converted to human gene symbols, whatever the organism studied; row order is not kept.

Genes (7): ADAMTS4, ADAMTS5, CCL5, IL6, MMP1, MMP13, VEGFA
Column: fbioe-11-1150522.pdf-1-Unnamed_0

Genes (6): ADAMTS4, ADAMTS5, IL6, MMP1, MMP13, VEGFA
Column: fbioe-11-1150522.nxml--Unnamed_0
Caption: the inflammatory conditions, with more than 10-fold increase in RANTES/CCL5, IL1β, IL6, and IL8/CXCL8 (**Table 1**)  Secretome of monocultured OA chondrocytes (OA Ch only), monocultured ProtheraCytes® (PC only) and OA chondrocytes co-cultured with 0.1 M [OA Ch/PC (0.1 M)] or 0.25 M ProtheraCytes®/well in the absence (−INFL) or presence (+INFL) of inflammatory cytokines, quantified by multiplex immunoassaysIL1βIL6IL8/CXCL8TNFαRANTES/CCL5ADAMTS4ADAMTS5MMP1MMP13VEGF

Paper: PMC10242004
